Gene lists read by software from the paper's tables and supplementary files (Rummagene). Names were converted to human gene symbols, whatever the organism studied; row order is not kept.

Genes (572): A4GALT, ABCA1, ABCB1, ABCG2, ACKR1, ACP5, ACSL4, ACSL5, ACVR2A, ADAM19, ADAMTS12, ADAMTS4, ADAMTS7, ADGRE2, ADGRE3, ADGRL2, ADGRL4, ADRB2, AGPAT2, AGPAT4, AHR, AIF1, AKR1B1, ALDH1L2, ALPK2, ALPL, AMY2B, ANTXR1, AOAH, AP1S2, APCDD1, APLNR, APOBEC4, ARHGAP31, ARHGEF10, ARHGEF15, ARID5A, ARID5B, ARMCX1, ARRDC3, ASNS, ASTE1, ATP10D, ATP13A2, ATP2A3, B3GNT5, B4GALT6, BASP1, BATF3, BCL2A1, BHLHE40, BICC1, BPHL, BST2, BTG2, BTK, C11orf86, C16orf54, C1QB, C1R, C1S, C1orf116, C1orf216, C3orf49, CALD1, CALHM5, CALHM6, CAV1, CAV2, CAVIN3, CBX5, CCDC71L, CCDC85B, CCDC88C, CCL11, CCL2, CCM2, CCM2L, CCSAP, CD163, CD244, CD2AP, CD300A, CD34, CD4, CD44, CD63, CD79A, CD81, CD93, CDC14B, CDH11, CDH5, CDHR3, CDK14, CDK6, CDS1, CELSR3, CEP128, CERCAM, CFH, CFL2, CGAS, CHI3L1, CHL1, CHN1, CHST2, CHSY1, CIDEC, CLDN5, CLEC7A, CLIC2, CLIC4, CMKLR1, CNRIP1, COL15A1, COL18A1, COL23A1, COL3A1, COL4A1, COL4A2, COL5A2, COL6A2, COL6A3, CORO2A, COX7A1, CP, CPEB2, CREM, CRIP2, CRY2, CSF2RB, CSGALNACT1, CTSC, CTSK, CTSL, CX3CL1, CXCL1, CXCL10, CXCL6, CXCL9, CXCR2, CXCR4, CYBB, CYP4F12, CYP7B1, CYRIA, CYYR1, DAPP1, DDR2, DEF8, DERL3, DKK3, DNAJA1, DNAJB4, DNASE1L3, DOCK5, DPYSL3, DRAM1, DUSP7, DYNLL2, DYRK3, DYSF, EDNRA, EHD2, EIF2B3, EMILIN1, EMILIN2, EPHB1, ERG, ERI3, ETV5, EVI2B, EXTL2, EZR, F2R, FAAH, FADS1, FAM20A, FASLG, FAT1, FBN1, FBXW7, FCGR2A, FCGR2C, FCGR3B, FCHSD2, FCRL5, FES, FGR, FKBP10, FKBP11, FLT1, FLVCR2, FPR1, FPR3, FRK, FSCN1, FSTL1, FSTL3, FZD5, GALNT6, GCA, GDA, GEM, GLTPD2, GM2A, GNB4, GNG11, GNL3, GPR155, GPR176, GPR34, GPR4, GPX1, GRN, GSAP, GYG1, HACL2, HAPLN3, HCK, HDAC7, HEG1, HGF, HIP1, HK3, HLTF, HM13, HMCN1, HOXB2, HSD17B2, HTRA1, HTRA3, IARS1, ICAM1, ICAM3, IDO1, IFI16, IFI27L2, IFITM2, IFITM3, IGFBP3, IGFBP7, IKZF1, IL18R1, IL4I1, IMPDH1, IP6K3, IPMK, ITGA5, ITGAE, ITGAX, ITGB7, ITPRIP, JCHAIN, KALRN, KATNAL1, KCNK5, KCTD12, KDR, KIAA1586, KIF26B, KIF3B, KLHL6, KLRD1, KYNU, L3MBTL4, LAMA2, LAMC1, LAPTM5, LAX1, LCOR, LGALS1, LHX6, LILRB2, LILRB4, LITAF, LMBRD1, LMCD1, LOX, LPAR2, LPAR5, LPCAT1, LPCAT3, LPIN1, LRP6, LRRC32, LRRC66, LRRK2, LST1, LYST, MAD2L2, MADCAM1, MAGI2, MANBA, MANEA, MAOA, MAP3K21, MAP3K8, MAP4K4, MAPK11, MARCKSL1, MARVELD2, MBIP, MCAM, MCTP1, MEIS2, MEOX1, MGP, MIA2, MIGA1, MLKL, MMD, MMP19, MMP3, MNDA, MOB3B, MOGAT2, MPDZ, MPEG1, MS4A7, MSL3, MTCL2, MXRA5, MXRA7, MZB1, NAGK, NAMPT, NAP1L1, NCF1, NCF2, NCF4, NCOA3, NDE1, NEBL, NFAM1, NGRN, NHERF1, NHSL2, NIPA1, NNMT, NOS3, NOTCH1, NOTCH2, NPC2, NRP1, NRP2, NSG1, NT5DC2, NXN, NXPE3, ODC1, OGFRL1, OLFML2B, OSBPL3, OSMR, P2RX7, P2RY13, P3H1, PALMD, PALS1, PARP1, PCDH17, PCK1, PCOLCE, PCSK5, PDE10A, PDE4B, PDGFRA, PDK1, PDK2, PDPN, PFKFB3, PGAP2, PGRMC1, PIK3AP1, PIM2, PLAU, PLCB3, PLCL1, PLEK, PLEKHO2, PLIN3, PLXNC1, PLXND1, PNRC1, PODXL, POR, POU2AF1, PPARA, PPIB, PPM1A, PPM1F, PPT1, PRDM1, PRDM15, PRDX4, PRF1, PRKAR2B, PRKCB, PRKG2, PRPS1, PSTPIP2, PTAFR, PTGFR, PTPRE, PXDN, RAB23, RAB30, RAB31, RAI2, RAMP2, RAMP3, RARRES2, RASIP1, RASSF8, RBMS1, RDX, RETSAT, RGS16, RGS18, RGS5, RIPK2, RNASET2, RNF144B, RNF149, ROBO4, RPA2, RPL4, RRP1, RTL8C, RUSC2, RUVBL1, S100A13, S100A4, S100A8, S1PR1, SAMHD1, SCLY, SDC2, SDC3, SDR42E1, SELE, SELENOI, SELENON, SELL, SELP, SEMA5A, SERPINB9, SERPINE1, SERPINF1, SERPING1, SGCD, SH3D19, SHLD2, SHMT2, SIGLEC1, SIL1, SLA, SLAMF6, SLAMF7, SLAMF8, SLC1A4, SLC1A5, SLC22A17, SLC22A5, SLC23A2, SLC25A28, SLC25A36, SLC2A11, SLC30A1, SLC36A1, SLC39A10, SLC39A6, SLC39A8, SLC41A1, SLC41A2, SLC51A, SLC52A3, SLC5A1, SLC5A2, SLC7A5, SLCO3A1, SLFN11, SMAD9, SMIM18, SNN, SNX10, SOCS1, SOD2, SPARC, SPARCL1, SPATS2, SRGN, SRPRB, SSR3, SSR4, SSTR1, SSUH2, ST6GAL1, STAT1, STEAP4, STING1, STON2, STX11, SULF1, SYT2, TAMALIN, TAS2R3, TBC1D9, TCP11L1, TCTN1, TDO2, TEAD2, TEF, TG, TGFB3, TGFBI, THBD, THEMIS2, THY1, TIMP1, TIPE2, TLR1, TLR4, TLR6, TM4SF1, TMEM106A, TMEM109, TMEM154, TMEM163, TMEM88, TMSB4X, TMTC1, TNFAIP2, TNFRSF10C, TNFRSF4, TP53, TRIM59, TSHZ3, TSPAN11, TSPAN4, TTYH2, TUBA1A, TUBB6, TWSG1, TXNDC5, TYROBP, UNC119, UNC13D, URGCP, UTRN, VAV1, VCAM1, VCAN, VDR, VIM, VNN2, WARS1, WNT5A, WWC1, WWC2, XYLB, ZCCHC14, ZDHHC9, ZHX3, ZNF292, ZNF366, ZNF385A, ZNF467, ZNF496, ZNF91
Column: mmc1.xlsx-Supplementary_Table_23-Unnamed_1
Caption: Supplementary Tables 1-16, 18-20, and 22-24

Genes (270): ABCA6, ABCA8, ABCC1, ACTG2, ADAMDEC1, ADAMTS10, ADGRL3, AIF1, AKAP12, ANK2, ANKRD44, ANO7, AOAH, APOL3, ARRDC2, ATOH1, ATP11A, B3GNT6, BCL3, BICD2, BMP5, BTN3A1, BTN3A3, C11orf24, C1QA, C1orf159, C2, C2CD4A, C2CD4B, CARD10, CARMIL1, CASZ1, CCDC149, CCDC68, CCDC88A, CD55, CDCA7, CDKN1C, CEP170B, CFB, CHGA, CHST5, CLDN2, CLEC2B, CLIC2, CLMP, CLSTN2, CNTRL, COL12A1, COL1A2, COL4A1, COL5A1, COL5A2, COL6A2, CPED1, CREB3L1, CREM, CROCC, CSF2RB, CSPG4, CSRP2, CXCL12, CXCL16, CYFIP2, DCN, DENND5A, DES, DNAJC10, DUT, ECM2, EDNRB, EHF, ELAPOR1, EPSTI1, ERN2, FBN1, FCMR, FERMT2, FHL1, FKBP10, FLNC, FLT4, FOXF1, FOXF2, FRMD6, FSTL1, GALNT8, GAREM1, GBP1, GBP4, GBP5, GCH1, GIMAP4, GIMAP5, GLP2R, GLRX, GNB4, GREM1, GRIN1, GUCY1A1, GUCY1B1, HACD4, HDAC7, HELZ2, HES6, HIF1A, HLA-B, HPS5, HTRA1, IFI44, IFI44L, IFIT1, IKZF2, IL16, IL6ST, IL7, ITGA4, ITGA9, ITGAV, ITGAX, JAK2, JAM3, JAML, KCNA3, KIAA1671, KLHL6, KPNA5, LAMA4, LAMC1, LCK, LGALS1, LILRB1, LNPEP, LPAR6, LTBP1, LUM, LY9, LYN, MAB21L2, MAML2, MAPK6, MARK2, MBOAT7, MCOLN3, MDFIC, MEGF6, MFAP4, MGLL, MINK1, MLPH, MOXD1, MS4A6A, MSI1, MTHFD2, MUC2, MUC4, MX1, MYCBP2, MYO5A, MYO7B, NAMPT, NAPB, NBEAL2, NCKAP1L, NECAB3, NECTIN2, NEURL1, NFIC, NFKBIZ, NID1, NR3C2, NRP2, NTN1, NUCKS1, OAT, OBSCN, ORAI2, P2RX1, PAPLN, PARP14, PARP3, PARP9, PCDH1, PHLPP1, PIGQ, PKD1, PKD1L2, PLA2G2A, PLCB3, PLEKHA7, PLEKHO1, PLXNB3, POU2AF1, PRDM16, PREX2, PRKCD, PRNP, PRXL2C, PSMB9, PTGDS, PXDN, QKI, RAB26, RAB30, RALB, RALGPS1, RALGPS2, RAP1GAP, RASSF2, RBMS1, RECK, REG1A, REG1B, REG4, RELN, RGS10, RIPOR1, RNF144A, RNF213, RP2, RPL22L1, RUSC2, SCN7A, SCUBE1, SGCE, SH3KBP1, SH3TC1, SHMT1, SLC37A4, SMTN, SNRPD2, SOD2, SOX9, SP4, SPARC, SPINK4, ST3GAL2, ST8SIA4, STAT3, SYNPO2, TACC2, TAP2, TEX9, TIE1, TMED8, TMEM64, TNFRSF1A, TNIK, TNK2, TNS1, TNXB, TOR4A, TRAF3IP3, TRAT1, TRIM22, TRIM50, TRNP1, TRPC1, TRPS1, TTYH3, TYROBP, UNC5CL, UNC93A, WDFY4, WFS1, WNK2, XAF1, ZFP36, ZNF532, ZNF589
Column: mmc1.xlsx-Supplementary_Table_23-Unnamed_8
Caption: Supplementary Tables 1-16, 18-20, and 22-24

Genes (509): ABCA2, ABCA6, ABCA7, ABCA8, ABCA9, ABCD2, ABHD17C, ACACB, ACTG2, ADAM33, ADAMDEC1, ADAMTS10, ADGRB1, ADGRB2, ADGRL2, ADGRL3, ADRA1A, AGAP1, AHDC1, AHNAK2, AIF1, AKAP12, ANGPTL2, ANK2, ANO7, ANXA1, APOL3, ARHGAP10, ARHGAP32, ARHGAP33, ARHGEF1, ARHGEF26, ARL5A, ARMH1, ARPC1B, ARRDC2, ATOH1, ATP13A2, ATRN, AXL, B2M, B3GALT5, B3GNT6, BAIAP3, BASP1, BCL3, BCO1, BIRC3, BMP5, BRSK2, BTN3A1, BTN3A2, BTN3A3, C11orf24, C11orf65, C1orf159, C2, C2CD4A, C2CD4B, C4A, C6orf132, C9orf72, CACNA1A, CALD1, CALM3, CAMSAP3, CARD10, CARMIL1, CAVIN3, CBX1, CCDC146, CCDC3, CCDC32, CCDC69, CCDC88A, CCL24, CCNG2, CD109, CD247, CD36, CD3D, CD3G, CD48, CD55, CDC42EP3, CDC42EP5, CDKN1C, CELSR1, CENPT, CFAP410, CFH, CFI, CHGA, CHGB, CHST5, CLEC10A, CLEC2B, CLEC2D, CLIC2, CLIP4, CLMP, CLSTN2, CMPK2, CNTRL, COL12A1, COL4A1, COL5A1, COL5A2, COL6A2, COX7A1, CPA2, CPAP, CPED1, CRACR2A, CREB3L1, CREM, CRISPLD2, CROCC, CRTC1, CRYZ, CSF2RB, CSPG4, CSRNP1, CSRP2, CTTNBP2, CXCL1, CXCL12, CXCL16, CXCL5, CXCR4, CYP1B1, CYP27A1, DAAM2, DAB2IP, DACT1, DAGLA, DCN, DDR2, DENND3, DES, DHX58, DKK3, DMPK, DNA2, DOK3, DOK6, DOP1B, DUSP1, DZIP3, EGFLAM, EHD3, ELAPOR1, EML1, ENO2, ENOX1, ENTREP3, EPSTI1, ERN2, ESRRG, EVI5L, F2R, FAM107B, FAM171B, FAT4, FBN1, FBN2, FBXL18, FFAR2, FGFRL1, FHIP1B, FKBP10, FLNC, FLT4, FOXF1, FOXF2, FOXL1, FRMD6, FSTL1, FYN, GABBR1, GALNT8, GAREM1, GBA2, GBP4, GCH1, GFUS, GIMAP2, GIMAP4, GIMAP6, GIPC3, GLP2R, GMIP, GNAO1, GNB4, GNG2, GOSR2, GPC1, GPR17, GPR34, GPX3, GREM1, GRIN1, GRIP1, GRIP2, GUCY1B1, HACD4, HEPACAM2, HERC6, HFE, HHIP, HIF3A, HK2, HLA-C, HLA-DPB1, HLA-E, HLA-F, HLTF, HTRA1, ICA1, ICAM2, IDUA, IER5, IFI44, IFIH1, IFIT5, IGDCC4, IGFBP5, IKZF2, IL16, IL33, IL6ST, INPP4A, IQSEC3, IRAK3, ISG15, ISYNA1, ITGA4, ITGA9, ITGAV, ITGAX, ITGB3, JAK2, JAM3, JCAD, JUNB, KCNA3, KCTD15, KCTD3, KLF12, KLHL17, KLHL2, KLHL32, KLHL6, KPNA5, LAMC1, LCAT, LCN2, LGALS1, LHFPL6, LILRB1, LILRB4, LIMS2, LIPG, LMCD1, LNPEP, LOXL2, LPAR6, LRP3, LRRC28, LRRC32, LTBP1, LUM, LUZP1, LY9, MAB21L2, MAPK13, MAPK6, MAVS, MCF2L, MCM5, MCOLN3, MDFIC, MDK, MEGF6, MFAP4, MINK1, MMP17, MMP2, MN1, MOXD1, MRAS, MS4A6A, MS4A7, MSI1, MTCL2, MUC2, MUC4, MVB12B, MX1, MX2, MXRA7, MYD88, MYH11, MYH14, MYL9, MYO5A, MYO9B, NAMPT, NAPB, NBEAL2, NECTIN2, NEURL1, NEXN, NFASC, NFIC, NFKBIZ, NIBAN1, NID1, NID2, NKD1, NMUR1, NOTCH1, NPDC1, NRP2, NRROS, NRXN2, NRXN3, NTN1, NUCKS1, NXPE3, OBSCN, ORAI2, P2RX1, PACC1, PALM, PAMR1, PAPLN, PARP14, PARP15, PARP3, PARP9, PATL2, PCDH7, PDE2A, PDE3B, PDE7A, PDE8B, PDGFC, PHLDA1, PIGQ, PKD1, PKD1L2, PLAT, PLCB2, PLCD4, PLEKHA7, PLEKHG5, PLXNB3, POU5F1, PPP2R2C, PPP3CC, PRCD, PRDM16, PREX2, PRKCA, PRKCH, PRNP, PROCR, PRXL2C, PTCH2, PTGDR2, PTGDS, PTK7, PTPRG, PXDN, PYROXD1, RAB26, RAB30, RAB31, RAI1, RALA, RALGPS1, RALGPS2, RAP1GAP, RAPGEF6, RARRES1, RASGRP3, RASSF1, RASSF8, RBM43, RBMS1, RBP1, RCBTB2, RECK, REG1B, REG3G, RGS10, RGS18, RIGI, RIPOR1, RNF144A, RNF213, RP2, RPL22L1, RRAGC, RUNX2, RYR1, S100A4, SACK1A, SALL4, SAXO6, SCAMP4, SCRIB, SCUBE1, SDC2, SEMA4D, SERPINA3, SGIP1, SGTB, SH3TC1, SHMT1, SIMC1, SLA2, SLC25A29, SLC27A1, SLC7A2, SLFN12, SLITRK6, SMAD6, SMTN, SOBP, SOD2, SP110, SP4, SPAG5, SPARC, SPART, SPEG, SPINK4, SRPX2, SST, ST3GAL2, ST8SIA4, STAT2, STAT3, SULF1, SYNGAP1, SYT15, TAP2, TAPBP, TBC1D10A, TBC1D8, TBX1, TEX9, TFDP2, TFF3, THBS2, TJP2, TMED8, TMEM165, TMEM229B, TMEM243, TMEM273, TMEM64, TMTC1, TNC, TNIK, TNK2, TNS1, TNXB, TONSL, TP53I11, TP53INP1, TPST1, TRAF3IP3, TRAT1, TRIM50, TRIM8, TRPS1, TTC34, TTC7B, TTYH3, TUBA1A, TUT4, TYROBP, UAP1L1, UBA7, UGT2A3, UNC5CL, UNC5D, VANGL2, VCAN, VMP1, VPS37B, WFDC1, WFS1, WWC2, XAF1, ZDBF2, ZFP36, ZMYND15, ZNF107, ZNF217, ZNF703, ZNF736, ZNF775, ZNF92, ZNFX1, ZRANB3
Column: mmc1.xlsx-Supplementary_Table_23-Unnamed_9
Caption: Supplementary Tables 1-16, 18-20, and 22-24

Genes (533): A2M, ABCC1, ABI3, ACAP1, ACKR1, ACOX1, ACP5, ACSF2, ACSL4, ACVR2A, ADAM19, ADAM8, ADAP2, ADCY7, ADGRE3, ADGRF5, ADGRG6, ADH1C, AGTRAP, AHCYL2, AIF1, AIM2, AKR1B1, ALOX5AP, ANKH, ANKRD44, ANO6, ANTXR1, ANXA1, APOBEC3G, APOE, APOL1, APOL2, APOL3, ARHGAP25, ARHGAP28, ARHGAP30, ARHGAP44, ARHGAP9, ARHGDIB, ARHGEF6, ARID5A, ARL4C, ARMCX2, ASAP1, ASS1, ATM, AUH, B2M, B3GNT6, BACE2, BAG2, BASP1, BHLHE40, BIRC3, BLVRA, BMAL2, BST2, BTN3A3, C1QA, C1QB, C1QC, C1R, C1S, C1orf216, C2, C2CD4A, C4A, CALD1, CALU, CAPN13, CARD16, CARD6, CARMIL2, CASP1, CASP10, CASS4, CCDC88A, CCL11, CCN4, CCR7, CD19, CD27, CD274, CD38, CD3D, CD4, CD40, CD44, CD48, CD52, CD53, CD72, CD74, CD80, CD83, CD84, CD93, CDC25B, CDH11, CDHR1, CDS1, CEBPB, CEP170, CERKL, CFB, CFI, CFP, CFTR, CGAS, CHI3L1, CHST11, CHST2, CIITA, CIMAP1B, CIPC, CLEC2B, CLEC7A, CLIC2, CMTM4, CNNM2, COL18A1, COL1A1, COL1A2, COL3A1, COL4A1, COL5A1, COL5A2, COL6A3, CORO1A, COTL1, CPA3, CR1, CREB5, CRIP2, CSF1R, CSF2RB, CSF3R, CSGALNACT1, CTSC, CTSK, CXCL1, CXCL3, CXCL6, CXCL9, CYBB, CYLD, CYSLTR1, CYTH4, DAPP1, DCN, DDHD1, DDIT4, DEGS1, DENND5A, DERL3, DLC1, DNAAF9, DOCK11, DOCK2, DOCK4, DOCK8, DOK2, DPF3, DRAM1, DSE, DUOX2, DUOXA2, DYSF, EDNRA, EIF4EBP2, EIF5A2, ELK3, ELMO1, EMILIN1, EMP3, ENDOD1, ENTPD5, EPB41L4B, ESRP1, ETFDH, ETS1, EVI2A, EVI2B, EXPH5, F2R, FADS1, FAM162A, FAM3B, FAM78A, FAT4, FBN1, FBXO25, FCGR2A, FERMT2, FGD2, FGF7, FGFR3, FGL2, FGR, FILIP1L, FKBP11, FLI1, FLNA, FOXF1, FPR3, FSTL1, FYB1, GAB3, GAPT, GBP1, GBP2, GBP4, GBP5, GFUS, GIMAP1, GIMAP2, GIMAP4, GIMAP5, GIMAP6, GIMAP7, GIMAP8, GJA1, GLIPR1, GLRX, GM2A, GMFG, GNAI2, GNB4, GNB5, GPNMB, GPR132, GPR160, GPR183, GRAMD2A, GRINA, GYPC, HAPLN3, HCK, HCLS1, HGF, HIF1A, HIGD1A, HK1, HLA-DMA, HLA-DMB, HLA-DPB1, HLA-DQB1, HLA-DRA, HLA-E, HM13, HOXA6, HTR4, ICAM1, IDO1, IFI16, IFITM1, IFITM3, IGFBP7, IGLL5, IKBIP, IKZF1, IL10RA, IL12RB1, IL18BP, IL21R, IL2RB, IL33, IL34, IL7R, INSYN2B, IPCEF1, IRF1, IRF4, ISG20, ITGA4, ITGAX, ITGB2, ITGB3, ITK, JAK3, JAML, JCHAIN, KCNA3, KCND3, KLHDC8B, KLHL5, KLHL6, KYNU, LAIR1, LAMA4, LAMC1, LAMP3, LAP3, LAPTM5, LAX1, LCK, LCN2, LCP1, LCP2, LETM1, LGALS1, LGR4, LHFPL6, LILRB1, LILRB2, LOXL2, LPCAT1, LPGAT1, LRRC8C, LSP1, LST1, LUM, LYN, LYSMD2, MAFB, MAGI1, MAML3, MCAM, MCFD2, MGLL, MGP, MIPOL1, MLKL, MMP1, MMP2, MMP3, MMP9, MPEG1, MRAS, MS4A2, MS4A6A, MSN, MYO1F, MZB1, NAMPT, NCF2, NCKAP1L, NECTIN3, NFAM1, NHERF4, NIBAN1, NIBAN3, NID1, NLRC3, NLRP1, NMT2, NOS2, NXPE3, OAF, OAS2, OLFM4, ORAI2, OSBPL8, OSMR, P2RY10, P3H1, PANK3, PAQR5, PARP14, PCDH18, PCK1, PCNX1, PDCD4, PDE4B, PDGFRA, PDLIM4, PDPN, PDZK1IP1, PFKFB3, PHLDB1, PHLPP2, PIK3CD, PIK3CG, PIK3R3, PIK3R5, PIM2, PIM3, PIP4K2A, PLAU, PLCE1, PLCG2, PLEK, PLEKHO1, PLEKHO2, POU2AF1, PPP1R18, PPP1R9A, PRDM1, PRDX6, PREX1, PRF1, PRUNE2, PSMB8, PSMB9, PSME1, PTAFR, PTPN7, PTPRC, PXDC1, PXDN, QKI, RAB40B, RAC2, RAMP3, RAPGEFL1, RASGRP1, RASSF2, RBMS1, REG1A, REG1B, REG3A, REG4, RFTN1, RGCC, RGL1, RGS2, RHOH, RHOQ, RIPOR2, RNF128, ROBO1, RORA, RUNX3, S100A9, S1PR4, SACS, SAMD9L, SAMHD1, SAMSN1, SASH3, SATB2, SBNO2, SCPEP1, SDC3, SEC11C, SEC61B, SELE, SELENOM, SELL, SELP, SEMA4D, SEMA6B, SERPINA1, SERPINB5, SERPINF1, SERPING1, SFMBT2, SGMS1, SIDT1, SLA, SLAMF7, SLAMF8, SLC12A4, SLC15A3, SLC25A37, SLC26A2, SLC2A3, SLC44A1, SLC5A1, SLC6A6, SLC7A5, SLC9A2, SLC9A9, SNN, SNX30, SOCS3, SOD1, SOD2, SP110, SP140, SP140L, SPCS3, SPI1, SPOCK2, SRGN, SSBP4, SSR4, ST3GAL4, ST8SIA4, STAT2, STOM, TAGAP, TAP1, TCEA3, TCF4, TFEC, TGFBI, THEMIS, THEMIS2, TIMP1, TMC5, TMEM192, TMEM98, TNC, TNFAIP2, TNFRSF1B, TNIP3, TPRN, TRABD2A, TRIB2, TRIM22, TRPA1, TRPM6, TRPS1, TRPV2, TUBA1A, TUBB6, TYMP, TYROBP, UBE2L6, UGDH, UNC5CL, VAV1, VAV3, VCAM1, VCAN, VIM, VIPR1, VSIG10, WARS1, WIPF1, WNT5A, XBP1, XRN1, ZAP70, ZBP1, ZC3H12A, ZCCHC24, ZNF366, ZNF532, ZNF704, ZNFX1
Column: mmc1.xlsx-Supplementary_Table_23-Unnamed_14
Caption: Supplementary Tables 1-16, 18-20, and 22-24

Genes (986): A2M, AASS, ABCC1, ABI3, ABTB3, ACADS, ACAP1, ACAT1, ACKR1, ACOX1, ACOX2, ACP5, ACSF2, ACSL4, ACSL6, ACVR2A, ADA, ADA2, ADAM19, ADAM22, ADAM8, ADAMTS2, ADAMTS5, ADAMTS9, ADAP2, ADCY7, ADGRA3, ADGRE2, ADGRE3, ADGRG6, ADH1C, ADPRH, ADRB2, AGAP2, AGT, AGTRAP, AHCYL2, AIF1, AIM2, AKAP6, AKR1B1, ALDH5A1, ALOX5, ALOX5AP, ALPL, ANGPT2, ANGPTL2, ANGPTL4, ANKH, ANKRD44, ANKS6, ANTXR1, ANXA1, ANXA5, AOAH, AP1M1, AP1S2, APBA2, APBB1IP, APCDD1, APIP, APOBEC3F, APOBEC3G, APOE, APOL2, APOL3, ARAP2, ARHGAP28, ARHGAP30, ARHGAP9, ARHGDIB, ARHGEF6, ARID5A, ARL4C, ARMCX2, ARRB1, ARSD, ASAP1, ASS1, ATF5, ATM, ATP10A, ATP10D, ATP2B4, ATP6V1F, ATP8B1, ATPAF1, AUH, AXL, B2M, BACE2, BAG2, BASP1, BATF, BCAT2, BCL6, BEST1, BHLHE40, BICC1, BIRC3, BLVRA, BMAL2, BST2, BTK, BTN3A3, C1QA, C1QC, C1S, C1orf216, C2, C2CD4A, C2CD4B, C4A, C4B, C5orf58, CA12, CACNA1E, CACNA1I, CADM1, CALD1, CALHM2, CALHM6, CAPN13, CARD14, CARD16, CARD6, CASP1, CASP4, CASP5, CASS4, CAV2, CAVIN3, CCDC102A, CCDC102B, CCDC171, CCDC85B, CCDC88A, CCDC88B, CCL11, CCL19, CCL2, CCL22, CCN4, CCR5, CCR6, CCR7, CD14, CD163, CD19, CD2, CD209, CD244, CD247, CD27, CD274, CD300A, CD38, CD3G, CD4, CD40, CD44, CD48, CD52, CD53, CD69, CD7, CD72, CD74, CD80, CD83, CD84, CD8A, CD93, CD99L2, CDC25B, CDH11, CDH13, CDH5, CDHR1, CEACAM21, CEBPB, CEBPD, CEP126, CEP170, CERKL, CETP, CFB, CFH, CFI, CFP, CFTR, CGAS, CHDH, CHI3L1, CHI3L2, CHN1, CHP2, CHST11, CHST2, CIITA, CIMAP1B, CIPC, CLDN2, CLDN5, CLEC10A, CLEC17A, CLEC2B, CLEC2D, CLEC7A, CLIC2, CLNK, CMTM4, CNNM2, COL15A1, COL18A1, COL1A1, COL1A2, COL4A2, COL5A1, COL5A2, COL6A2, COL6A3, COL9A2, CORO1A, COTL1, CPA3, CPEB3, CPNE5, CPVL, CPXM1, CR1, CREB5, CREBRF, CRIP2, CRISPLD2, CSF1R, CSF2RB, CSF3R, CSGALNACT1, CST7, CTDSPL, CTSC, CTSH, CTSK, CTSL, CX3CL1, CXCL1, CXCL10, CXCL5, CXCL6, CXCL9, CYBB, CYCS, CYP2J2, CYP7B1, CYSLTR1, CYTH4, CYTIP, DACT1, DAPK1, DAPP1, DCAF4, DDHD1, DDIT4, DEGS1, DENND5A, DEPDC7, DERL3, DKK3, DLC1, DLEC1, DMAC2L, DMBT1, DNAAF9, DNAH14, DNAH8, DNASE1L3, DOCK11, DOCK2, DOCK4, DOCK8, DOK2, DPEP2, DPF3, DPYD, DRAM1, DSE, DSG3, DUOX2, DUOXA2, DUSP10, DUSP4, DYRK3, DYSF, ECH1, ECM1, EDNRA, EDNRB, EEF2K, EHD3, EID3, EIF4EBP2, EIF5A2, ELK3, ELMO1, ELOVL5, EMP3, ENDOV, ENTPD1, ENTPD2, ENTPD5, ESRP1, ESRRG, ETS1, ETV7, EVA1A, EVI2A, EVI2B, EVL, F2R, F2RL2, F2RL3, F3, FADS1, FADS2, FAM117B, FAM162A, FAM167B, FAM20A, FAM3B, FAM78A, FAT4, FBN1, FBXO25, FBXO6, FBXW7, FCGR2A, FCGRT, FCRL5, FERMT3, FES, FFAR2, FGD2, FGF7, FGL2, FGR, FILIP1L, FKBP11, FKBP4, FLI1, FMN1, FMO3, FN3KRP, FOXF1, FOXL1, FOXO4, FPR3, FRMD1, FSTL1, FTL, FUT8, FYB1, FYN, FZD5, G0S2, GAB1, GAB3, GABRP, GALNT2, GALNT6, GAPT, GBP1, GBP2, GBP4, GBP5, GCA, GEM, GIMAP1, GIMAP2, GIMAP5, GIMAP6, GIMAP7, GIMAP8, GJA1, GLA, GLCCI1, GLI3, GLIPR1, GM2A, GMFG, GNAI2, GNB4, GNB5, GPNMB, GPR132, GPR137B, GPR155, GPR176, GPR183, GPR65, GPSM3, GRAMD2A, GRB7, GRID2IP, GRINA, GRK5, GSTO2, GUCY1A1, GYG1, HAPLN3, HCK, HCLS1, HELB, HES1, HGF, HIF1A, HIGD1A, HIVEP2, HK3, HLA-DMA, HLA-DMB, HLA-DOA, HLA-DPA1, HLA-DPB1, HLA-DQB2, HLA-DRB1, HLA-DRB5, HLA-E, HLX, HOXC6, HOXD4, HPS5, HRH2, HS3ST3B1, HSD3B7, HSH2D, HTR4, HVCN1, HYCC1, ICAM1, ICAM2, ICAM3, ICOS, IDO1, IDO2, IFI16, IFI44, IFITM1, IFITM2, IFITM3, IFNE, IGF1, IGFBP5, IGFBP7, IGLL5, IKBIP, IKZF1, IL10RA, IL12RB1, IL12RB2, IL15RA, IL18BP, IL18R1, IL1R1, IL1RAP, IL21R, IL24, IL2RA, IL2RB, IL33, IL33R, IL34, IL4I1, IL7R, INHBA, INPP5D, IP6K3, IPCEF1, IRAK2, IRF1, IRF4, IRF8, ISG20, ISX, ITGA1, ITGA4, ITGAM, ITGAV, ITGAX, ITGB2, ITGB3, ITK, ITPRIP, JADE1, JAK2, JAML, JCHAIN, KCNA3, KCND3, KCNQ3, KIF22, KIF26B, KLHL5, KYNU, LACC1, LAG3, LAIR1, LAMA4, LAMC1, LAMP3, LAP3, LAPTM5, LAT2, LAX1, LAYN, LBH, LCK, LCN2, LCP1, LCP2, LEF1, LGALS1, LGMN, LHFPL6, LHX4, LILRB1, LILRB2, LIN7A, LIPA, LIPG, LMO2, LMO4, LOC400499, LOX, LOXL2, LPGAT1, LPIN1, LPXN, LRP8, LRPPRC, LRRC32, LRRC8C, LRRK2, LSAMP, LSP1, LST1, LTB4R, LTBP2, LUM, LYN, LYSMD2, LYZ, LZTS1, LZTS3, MAD2L2, MADCAM1, MAFB, MAGI2, MAML3, MAP3K3, MAP3K8, MAP7D3, MBNL3, MCAM, MCC, MCFD2, MCTP1, MEOX1, MFAP4, MFNG, MGP, MICB, MLKL, MMP1, MMP14, MMP19, MMP2, MMP25, MMP3, MMP9, MNX1, MOXD1, MPEG1, MR1, MRAS, MROH7, MRPL35, MS4A6A, MS4A7, MSN, MTM1, MX2, MXRA5, MYB, NAF1, NCF1, NCF2, NCF4, NCKAP1L, NDE1, NECTIN3, NFAM1, NFKBIZ, NIBAN1, NID1, NIPAL1, NIPAL4, NKG7, NLRC3, NLRC5, NMT2, NNMT, NOD2, NOS2, NOTCH2, NR2F1, NR4A3, NR6A1, NRG1, NT5DC2, NUGGC, NXPE3, OAF, OAS2, OLFM4, OR2I1, OSBPL8, P2RX7, P2RY1, P2RY10, P2RY13, P2RY6, PADI2, PAFAH2, PANK3, PAPPA, PAQR3, PAQR5, PARP14, PCDH18, PCED1B, PCK1, PCNX1, PDCD4, PDE4B, PDGFB, PDGFRA, PDK1, PDK2, PDLIM4, PDPN, PDZK1IP1, PEA15, PFKFB3, PFN2, PHLDB1, PHOSPHO1, PHTF1, PHYH, PIK3AP1, PIK3CD, PIK3CG, PIK3R3, PIK3R5, PIM1, PIM2, PIM3, PIP4K2A, PITPNC1, PJA1, PLA2G4C, PLAAT3, PLAT, PLAU, PLCE1, PLCG2, PLEK, PLEKHA2, PLEKHO1, PLEKHO2, PLIN3, PLTP, PMEPA1, PMM1, POFUT4, POSTN, POU2AF1, POU2F2, PPA1, PPARGC1B, PPM1F, PPM1M, PPP1R16B, PPP1R18, PPP1R9A, PPP6R1, PPT1, PRDM1, PRDM8, PRDX6, PREX1, PRF1, PRKCB, PROCR, PROM2, PRUNE2, PRXL2C, PSMB8, PSMB9, PSME1, PSTPIP2, PTAFR, PTGFR, PTGR2, PTPN13, PTPN7, PTPRC, PXDC1, PXDN, QKI, QPRT, RAB23, RAB30, RAB31, RAB34, RAB40B, RAB8B, RAC2, RARRES1, RASGEF1B, RASGRP1, RASGRP3, RASGRP4, RASSF2, RASSF4, RBM43, RBMS1, RCSD1, REG1A, REG1B, REG3G, REX1BD, RFTN1, RGCC, RGL1, RGS1, RGS10, RGS16, RGS2, RGS5, RHBDF2, RHOH, RHOQ, RILPL2, RINL, RIPOR2, RNF128, RNF24, ROBO1, RPS6KA2, RUNX3, RYR3, S100A4, S100A9, S1PR1, S1PR4, SACS, SAMD9L, SAMHD1, SAMSN1, SASH1, SASH3, SATB2, SCARF1, SCIMP, SCPEP1, SDC3, SEC11C, SEC14L1, SELE, SELENBP1, SELENOM, SELL, SELP, SEMA4A, SEMA4D, SEMA6B, SERPINB5, SERPINF1, SERPING1, SFMBT2, SGTB, SH3BP5, SHC2, SHISAL1, SIGLEC1, SIGLEC10, SIGLEC6, SIK1, SIPA1L2, SIRPA, SKIL, SLA, SLA2, SLAMF1, SLAMF6, SLAMF7, SLAMF8, SLC15A3, SLC1A2, SLC22A5, SLC24A4, SLC25A28, SLC25A37, SLC26A2, SLC2A3, SLC38A6, SLC39A14, SLC39A6, SLC41A1, SLC44A1, SLC4A4, SLC6A6, SLC7A11, SLC7A5, SLC7A7, SLC9A2, SLC9A9, SLC9B2, SLCO2B1, SLCO5A1, SLFN12, SMOX, SMTNL1, SNCAIP, SNN, SNORC, SNPH, SNX16, SNX18, SNX30, SOCS1, SOCS3, SOD1, SOD2, SORBS1, SORD, SP110, SP140, SP140L, SP4, SPARC, SPART, SPATS2, SPI1, SPINK1, SPINK4, SPNS2, SPOCK2, SPTB, SRGN, SRPX2, SSBP4, SSR3, SSR4, ST8SIA4, STAT1, STAT2, STK3, STK39, STOM, SUSD3, SVEP1, SYDE2, SYTL1, TAGAP, TAP1, TAS1R3, TBX2, TCAF2, TCF4, TDO2, TEF, TENM4, TFEC, TG, TGFB1, TGFBI, TGM2, THBS1, THEMIS, THEMIS2, THY1, TIFA, TIGIT, TIMP1, TIMP2, TLE2, TLR1, TLR2, TLR4, TM4SF1, TMC5, TMC6, TMEM156, TMEM192, TMEM71, TMEM8B, TMEM98, TMT1A, TNFAIP2, TNFAIP3, TNFAIP8, TNFRSF10B, TNFRSF1B, TNFSF13B, TNFSF14, TNFSF8, TNIP3, TOGARAM2, TOR3A, TPK1, TPRN, TPSAB1, TPST2, TRABD2A, TRAM2, TRIB2, TRIM22, TRIM69, TRPA1, TRPS1, TRPV2, TTC7B, TUBA1A, TUBB6, TVP23A, TXK, TXLNB, TYMP, TYROBP, UBASH3B, UBE2L6, UGDH, UNC13D, UNC5CL, VAMP5, VAV1, VAV3, VCAM1, VCAN, VIM, VSIG10, VSIR, VWA1, WARS1, WAS, WDR19, WDR44, WDR81, WIPF1, WNT5A, WSCD1, XK, XRN1, ZBED2, ZBP1, ZBTB25, ZC3H12A, ZDBF2, ZFYVE9, ZKSCAN1, ZNF124, ZNF233, ZNF267, ZNF350, ZNF366, ZNF385A, ZNF438, ZNF521, ZNF525, ZNF532, ZNF69, ZNF704, ZNF718, ZNFX1
Column: mmc1.xlsx-Supplementary_Table_23-Unnamed_15
Caption: Supplementary Tables 1-16, 18-20, and 22-24

Genes (465): ABCC1, ABCC6, ABCD3, ABCE1, ACSL3, ACTB, ACTN4, ACY3, ADCY5, ADGRE2, ADGRG1, ADGRL3, ADH6, ADRM1, AIF1, ALDH3B1, ALDH5A1, AMT, AMY2B, ANXA2, ANXA4, AOC1, AOC3, AP3S1, APBB1, APMAP, APOL1, APOL2, APOL3, APOL6, ARAP2, ARFGEF3, ARHGAP25, ARHGAP6, ARHGEF17, ASL, ASPH, ASPN, ATAD3A, ATG2A, ATN1, ATP11A, ATP13A2, ATP1A2, ATP2C2, ATP8B1, ATP9A, B2M, B3GALT5, B3GNT7, B4GALT1, BATF, BCAP29, BCL11A, BCL3, BMP4, BRCA1, BRIP1, BST2, BTBD19, C1QA, C1QB, C2, C5orf15, CAD, CALD1, CAPN13, CARD16, CARMIL2, CCDC14, CCDC39, CCL28, CD300A, CD83, CDC25B, CDCA7, CDHR1, CDKN1A, CEP170, CFAP44, CFTR, CGNL1, CHN2, CLDN3, CLIP2, CMTM4, COBL, COL15A1, COL1A1, COL4A1, COL4A2, COL4A5, COL4A6, COL7A1, COTL1, CRACD, CRELD2, CSE1L, CSF2RB, CSF3R, CSGALNACT2, CSRNP1, CTLA4, CXCL12, CXCL16, CYBB, CYBC1, CYTH3, DAPK2, DCHS1, DCN, DDX39A, DDX3Y, DEPTOR, DGKZ, DMPK, DOCK5, DQX1, DTYMK, DUSP4, DUSP5, DYNC2I2, EDEM1, EFR3A, EHD1, EHHADH, EIF4G1, ELL2, EMID1, EMILIN1, ENDOD1, EPCAM, EPHB6, ERRFI1, ESRP1, FAM107B, FAM171B, FAM177B, FAM222B, FAM3D, FANCI, FBLN1, FBXO25, FERMT2, FGF2, FLI1, FLNA, FLNB, FOS, FOXP2, FRAS1, FRMD6, FRYL, FTSJ1, FURIN, GALM, GAS6, GBA3, GBP2, GBP4, GDAP1L1, GK, GLRX, GMIP, GMPPA, GNAI1, GNPTAB, GNRH1, GPR153, GPRASP1, GPRIN3, GPSM1, GRK3, GRWD1, GTPBP1, HDAC7, HELZ2, HEPACAM2, HHIP, HID1, HIF1A, HIF3A, HK1, HLA-DPB1, HLA-DRA, HLA-E, HM13, HNMT, HOXD4, HUNK, HYOU1, IFITM1, IFITM3, IFNGR1, IL15, IL7, IMPDH1, IQSEC2, IRF2BP2, ISG20, JADE2, JAK3, JCAD, KCTD12, KDM6B, KIAA0930, KIF21B, KIF26A, KIRREL1, KLF2, KLHL32, KLHL5, KSR1, KSR2, LAMA4, LAMA5, LDHA, LEAP2, LETM1, LGALS3, LGR4, LILRB2, LMTK1, LPAR6, LPGAT1, LPIN3, LRATD1, LRP8, LRPPRC, LRRC8C, LST1, LTBP4, LTV1, MAFF, MAMDC2, MANF, MAPK6, MAPKAPK2, MARK2, MBD6, MCL1, ME2, MEGF8, MEIS1, MEP1B, MFAP4, MFSD12, MGAM, MGAT4B, MIDN, MIPOL1, MMP19, MMRN2, MOB3A, MOV10, MS4A6A, MST1R, MTURN, MUC13, MXD1, MYB, MYBBP1A, MYH11, MYO1F, MYO5A, MYO5C, NAALADL2, NACC1, NCKAP1L, NDC1, NEBL, NECTIN1, NECTIN2, NEO1, NES, NGEF, NHERF1, NHSL3, NLGN2, NOC2L, NOC3L, NOL6, NOP2, NOP58, NOS3, NPNT, NR1H4, NT5DC3, NUB1, OSMR, PANK3, PARM1, PARP12, PARP14, PAWR, PBXIP1, PCCA, PDE4A, PDGFRB, PDIA4, PGAP1, PIGN, PIM1, PITX1, PKD1, PLCE1, PLCH1, PLEC, PLEKHG2, PLEKHO2, PLK3, PLXDC2, PM20D2, PML, POF1B, POLD2, PPDPF, PPP1R12B, PPP1R1B, PPP1R9A, PPP2R3A, PPP6R1, PPRC1, PRDM15, PRDX6, PREB, PRMT1, PRPS2, PRSS8, PTAR1, PTCH1, PTGR3, PYCR1, PYGO1, R3HDM4, RAB40B, RARA, RBMS1, RCC1, REEP3, RELT, RGMB, RHBDF2, RIC3, RIOK3, RIPOR3, RNF149, RNF19B, RNF213, RRP12, SACK1B, SAMD8, SAMD9, SAMD9L, SBNO2, SCARF2, SCN7A, SDC2, SEC14L1, SEC23A, SEC61A1, SEMA4G, SERPINB1, SERPINB9, SHANK2, SLA, SLC12A2, SLC12A4, SLC13A2, SLC25A22, SLC25A23, SLC35A3, SLC38A5, SLC44A1, SLC5A1, SLC6A6, SLC7A2, SLC7A5, SMAP2, SMO, SMTN, SNRK, SOD3, SORBS1, SORBS2, SOWAHB, SOX9, SP100, SPARCL1, SPECC1, SPTLC3, SRPRB, SSH3, ST6GALNAC6, STK10, STK17A, SUSD6, SWAP70, SYNPO, SYTL2, SYVN1, TACC2, TAPBP, TCF21, TCF4, TCF7, TCOF1, TDRD7, TKT, TLX2, TMEM214, TMEM63B, TMEM98, TMPRSS2, TNFRSF1B, TNS1, TNS2, TONSL, TOR1AIP2, TPRN, TRABD, TRABD2A, TRAFD1, TRIM2, TRIM25, TRPS1, TSC22D4, TSPAN11, TTC27, TUBA1C, TYROBP, UBE2E1, UGCG, UGDH, UPP1, URB1, USP30, UTP20, UTY, VASN, VILL, VSTM4, WARS1, WDR3, WFS1, WNK4, XDH, XRN1, ZC3H12A, ZEB2, ZER1, ZFHX3, ZFY, ZGRF1, ZMAT1, ZNF326, ZNF536, ZNF594, ZNF662, ZNF704, ZNF91, ZNFX1, ZNRF3, ZWINT, ZYX
Column: mmc1.xlsx-Supplementary_Table_23-Unnamed_21
Caption: Supplementary Tables 1-16, 18-20, and 22-24

Paper: PMC7516468 (part 5 of 9)
